Paper: PMC6201478
Gene lists read by software from the paper's tables and supplementary files (Rummagene). Names were converted to human gene symbols, whatever the organism studied; row order is not kept.

Column: JAH3-7-e009302.nxml--Unnamed_13
Caption: Of the **1**  Details of Studies Included in the Systematic ReviewMFAP5ACTA2, MYH11, TGFBR2ACTA2···TGFBR1FBN1TGFB2PRKG1Locus 5q13‐14bLocus 12q13‐14bMATA2LOXMYLKMYH11TGFBR2NOTCH1Locus 15q21 (FBN1?)FOXE3···cACTA2, TGFBR1, TGFBR2SMAD3ACTA2, MYH11···eLocus 11q23.3‐24b
Genes (14): ACTA2 FBN1 FOXE3 LOX MAT2A MFAP5 MYH11 MYLK NOTCH1 PRKG1 SMAD3 TGFB2 TGFBR1 TGFBR2
